Source: Rummagene, which extracts columns of genes from supplementary tables. Genes are given as human symbols even where the study used another organism, and not in the table's order.

Genes (172): SULF2, PEX26, CBARP, F7, ZNF630, UPB1, CBX7, PNMA1, CDH7, SIRPA, RTL9, ZNF154, KRT23, B4GALT5, ALDH1A2, CAMKK1, ENTREP2, SPIRE2, OPRL1, ZSCAN1, STRN3, PSMD7, DLGAP4, TRMT2B, NCAN, GSE1, DLG4, SEPTIN6, EPOP, ZNF181, ZNF649, PAK5, TSC22D3, SELENOV, CTIF, STXBP6, CLUL1, TIMP2, SAMD14, HS6ST3, ZFP64, RNF24, GCHFR, ELFN2, MMD, RAE1, SPRY3, COL6A1, MACROD2, LRRC28, GSG1L, DCTN5, NIP7, SKA3, G6PD, SEZ6L2, ZNF93, UBE2S, BTBD1, AKAP8, PCNT, PIGQ, PDCD2L, GJD2, PORCN, STARD5, PPFIA3, SGSM2, ATF7IP2, GID8, AACS, SLC30A4, PLCXD1, SPAG4, ZNF711, PIGT, ANKS1B, TP53TG3D, AP1M1, RRN3, MPPE1, LTBP2, PGP, GRIN2A, FHOD3, CHAMP1, EEF2, BCAS3, LIG3, DDA1, SPOP, PRMT1, TOM1, TIMM8A, SCRT2, ZNF814, MN1, VAMP2, RPP25, AMIGO2, CAMTA2, ZNF134, AHNAK2, TOMM40, ARHGAP44, SLC37A1, CDH13, SUGP2, CFAP20, PTGES3L, B3GLCT, BBC3, ZNF628, CLSTN3, MSL3, THAP11, TULP2, LRFN1, NSF, ATP6V0C, RPRML, ZNF821, USP9Y, FITM2, NANP, SNAPC2, ARMCX2, ARMC7, ATCAY, PEAK1, ZNF778, GGT7, SEPTIN3, SSTR3, ZSWIM3, TTPAL, BMP4, ADGRL1, SAMD10, NLGN2, SYNDIG1, ST8SIA3, CACNG4, ADARB1, BEGAIN, UBL4A, NOVA2, MGAT5B, EPS8L1, IPO4, TRPM2, NRXN3, ARMH4, ELK3, AP3B2, DYRK1A, ACTR5, BEAN1, SLC12A6, PBX4, TM6SF2, FAM222B, MPP2, ANO4, FBXL16, GLYR1, ZFP28, ZNF675, NEXMIF, CDYL2, AVP, SUMO3
Column: elife-70779-fig8-data2.xlsx-Raw_enrichment_results-Unnamed_1243
Caption: of the adjusted p-value of each term. See also Figure 8—source data 1 and **Figure 8—source data 2**  Enrichment results of the genes in the consensus module (colored ‘turquoise’)

Genes (175): SUMO3, AP1M1, TK1, CYP24A1, PCBP3, EPS15L1, SYNGR1, CPNE7, ZNF181, RAB40C, ATF7IP2, WFDC2, ZNF544, KCTD13, GGA3, DLK1, ACYP1, KCNB1, RAD51D, CDKN3, CENPN, SPATC1L, ARMCX2, ZSCAN1, METTL2A, TMEM132C, LOC102724594, MNT, C16orf95, PRPS2, TTC5, IKBKG, ORC6, SLC17A7, SYT4, ZNF470, MCTS2, ELAC2, CDK17, KL, WDR13, DGKE, GNPTAB, FGF9, G6PD, EFNA2, LYSMD4, CPT1C, CLPTM1, PDXP, MPP1, DMKN, NSMCE3, BMERB1, RHOV, HOMER2, BEX5, ADAT1, ARMCX1, RASD2, EDC4, MAGEE1, DHDH, ZNF626, TEKT5, FLOT2, RIMS4, CTSA, CDIN1, ZNF551, SEZ6L, SYT5, KRT17, ZNF587B, ARMC6, LINGO1, ZDHHC15, LIPC, GNG13, PSMD12, TERF2, BCAS4, NLGN4Y, JAG2, B3GALT5, SEL1L, SCAMP5, FAM117A, YJEFN3, ZNF410, MMP24OS, TCEA2, NDRG3, OXGR1, LPCAT4, ZNF681, ADCYAP1, GMPR2, ANKEF1, SBK1, NOVA1, ATP2A3, CANT1, NEDD4L, YBX2, BLTP3B, ELFN2, PIP4K2B, ENTPD6, AFG3L2, GTPBP3, PITPNB, STK35, CTXN1, ASMTL, CMTM1, DOK6, DYRK1B, ABCA3, PFAS, NECAB2, CHM, PORCN, TM6SF2, SLC2A14, RBM12, FAM110A, TM6SF1, TMEM121B, NAGPA, AKAP8, NMRK2, XYLT2, PAK3, PPP2R1A, UBOX5, PDPK1, ZNF30, ZFY, DACT1, WNT3, PNMA8C, CCDC106, TCF25, ADPRHL1, TUBA8, TMEM106C, SACK1D, PCSK2, PSMD7, ZNF14, MEIS3, RUNDC1, DYM, LSM12, MEX3B, SERINC3, GLA, PKNOX1, RNF113A, TMEM132B, RRP7A, CTXN2, SLX9, CHP2, RAB22A, TIMM50, ZBTB7A, AP4S1, SLC35G6, ZFP3, CSNK2A2, NPEPPS, ADRA1D, CHRNA4
Column: elife-70779-fig8-data2.xlsx-Raw_enrichment_results-Unnamed_1244
Caption: of the adjusted p-value of each term. See also Figure 8—source data 1 and **Figure 8—source data 2**  Enrichment results of the genes in the consensus module (colored ‘turquoise’)

Genes (172): CREB3L3, BTBD1, PNMA8B, GLG1, FASTKD5, ZG16B, KAT7, PRNP, LOC102724200, BFSP1, CHRNA7, DUT, FBXO22, ESRRB, IKBKG, ZNF28, KPTN, HAP1, VAT1L, UNC13A, RPRML, BRCC3, TVP23A, HDIP1, ZNF66, NOMO3, FOXRED2, DOK5, PGK1, NEURL4, AKAP1, ZNF726, PTGIS, GRP, ADNP, PYGB, SLX9, COX10, G6PC3, SLC35E1, GLT1D1, UBE2G1, MEIS2, CERS3, SLC25A42, WIZ, TMEM132C, TOP1, INSM2, ARMCX5, MMP24, ZNF335, PARP2, MGAT3, ERVK3-1, NDEL1, MC1R, MYO5B, GRB2, RBFOX3, PPP1R37, DOC2A, ARK2N, GINS3, TBC1D25, RIMS4, NBEA, SLC38A8, ELAVL1, CACNA1G, TGM1, ZCCHC12, PEX26, SULT1A2, U2AF1, SPATA2L, ZSCAN2, SMIM17, ADARB1, SEH1L, KPNA2, EFL1, NUDT14, SLC2A3, NOB1, GCH1, GRIA3, CMTM4, PROSER3, AP2A1, TLK2, FAM161B, LASP1, DCUN1D2, SRC, ZSCAN18, RHBDL1, DDX3Y, FBXO31, KCNQ2, DLGAP1, DCX, PACSIN2, CBLN2, EIF3L, EPN1, ZNF814, VAT1, JKAMP, DYRK1B, TMC2, SNAP25, EEF1A2, GCAT, PRDM15, TPM1, TRAPPC2, CILP2, DHRS13, RBM11, ACOT8, COL6A1, YJEFN3, PITPNM3, CACNA1H, TPX2, COL2A1, TMEM191B, ALG1, ASMT, BRSK1, APAF1, ACTR6, KPNB1, POLR2A, NLE1, PRKCB, VPS18, PARPBP, PRMT1, LHB, GJD2, ZNF626, PGS1, COCH, PHF20, MAP3K10, TMSB15A, PITPNB, RTL1, KREMEN1, VAPB, APC2, DNAJA4, RAP1GAP2, SACS, FXYD7, BEX5, ZNF154, TEDC2, KCNS1, EEF2, CDH13, FLRT2, RAP2A, RSPO4, DDX28, PCSK1N, NAP1L3, DKC1, PCNT, EPS15L1
Column: elife-70779-fig8-data2.xlsx-Raw_enrichment_results-Unnamed_1245
Caption: of the adjusted p-value of each term. See also Figure 8—source data 1 and **Figure 8—source data 2**  Enrichment results of the genes in the consensus module (colored ‘turquoise’)

Genes (179): CRABP1, ASB7, NT5DC3, ZFP28, MBD1, PEG3, RABGGTA, CACNG3, PTPRT, SPATC1L, XKR7, CHAC1, BTBD6, NKPD1, GNAS, CBX8, EPB41L1, CA10, WDHD1, ISM1, GALC, PCBP3, EPX, SLC16A8, HSP90AA1, TUBB3, IRF2BPL, MC4R, WDR13, COPS2, PIP4P1, AP1S2, TBC1D24, ARMCX5, RASL10A, STRN3, ZSCAN1, ZNF66, PDK2, FOXJ2, NDRG4, SLC37A1, B4GALT5, RRP1B, NETO1, METTL22, BORCS8, COQ6, MCAT, LZTS3, STS, KIRREL2, ZSWIM3, RPS6KA6, AKAIN1, ZSCAN22, SPRED1, CCNP, MAB21L1, CENPN, VSTM2B, TMEM74B, PGRMC1, CDIN1, TM6SF1, TLCD3B, LRFN3, TBKBP1, ZNF304, TRPC5, SEZ6, BRCC3, ESRP2, MED26, IL11, JPH3, AP2B1, ZNF430, LIN7B, UPK1A, GAS6, PLK5, ARK2C, KIAA0753, ZNF780B, CA12, DGCR6, TMEM266, NECAB2, IPO5, NBR1, RALGAPA1, EXOSC6, RTN1, FAM133A, CDH22, TMSB15A, EVPL, MIEF1, SENP3, TMSB4Y, ACLY, KCNG1, TUBA8, KREMEN1, MYH10, CA7, ZNF671, YWHAB, PBX4, RNMT, TNK1, HS3ST3B1, NPIPA7, SLC35A2, FBXL16, ANKRD24, CPAP, SLC35E1, USP25, P2RX5, ANO4, ITFG1, HDX, KAT14, SLC23A2, ANKS1B, HSDL1, FANCA, IL17RA, ZNF468, ARSG, KPNB1, CILP2, ZNRF1, CPEB1, SPNS2, SULT1A1, DKC1, ZNF541, XIAP, GINS1, CBLN4, TMEM132D, EPS15L1, ZBTB7A, BLCAP, MAP1S, SCG5, PIGT, ZNF329, MBTPS1, ZNF592, CACNG2, TMLHE, GPRASP2, CLEC16A, RASL10B, CYB561, TIMP2, STMN3, GPRASP1, TPSB2, GLT1D1, CPT1C, ADAMTS10, FLYWCH1, GALR3, DACT3, RMI2, HDAC5, RBM12, LOC102724594, EEF1A2, ADARB1, NOP56, PLXDC1, PFKM, ZNF473
Column: elife-70779-fig8-data2.xlsx-Raw_enrichment_results-Unnamed_1246
Caption: of the adjusted p-value of each term. See also Figure 8—source data 1 and **Figure 8—source data 2**  Enrichment results of the genes in the consensus module (colored ‘turquoise’)

Genes (177): CHRNA5, LRFN3, ZNF493, STK24, TMEM38A, TM2D3, SLC25A17, ZNF317, ZNF839, APOOL, ZFP1, PCNT, CHAMP1, SNN, CACNB1, ZNF587B, AP3B2, ZNF544, ZNF714, C19orf12, WDR4, FBXO34, NEFH, GNG13, FTCD, CMIP, PTGR3, DCC, STMN3, CIPC, CRIP2, TMEM132D, EIF3C, ZNF470, DDRGK1, KCNC3, KCNH4, RCVRN, SRSF6, PCBP3, KLHDC4, ATP9A, TMEM191B, ZSCAN2, SIX4, AKAP6, COG1, AURKA, ZSWIM9, DNAJC5, HSDL1, STEEP1, TBKBP1, ZSCAN18, ABAT, SP6, GPRASP2, CANT1, NLGN2, C19orf73, UBE2I, SYAP1, ZNF286A, GIT1, ZNF14, SMARCA1, NECAP1, HSP90B1, DCLK1, HROB, ASB8, PVALB, MYBBP1A, CAMKK1, NPHS1, TOM1L1, MPP1, SAMD14, UBE2S, NCAM2, RASGRP1, DGCR2, TMEM121B, ZNF584, SHD, LIN52, TTLL12, ZNF749, JOSD1, RAB39B, AP1B1, ZNF219, KREMEN2, BEX1, WFDC2, ZNF845, HIPK4, SULF2, RMI2, AP2A1, PEAK1, PLA2G15, GPRASP1, INSL3, NNAT, ZCCHC3, CTSA, MEIS2, LOC122526780, HDX, AARS1, SPRY3, FXR2, RIMBP2, SPATA2, PHKB, RASL10B, ZNF519, DIAPH2, DNMT3B, ATP6V0C, PTPRA, FKBP1A, WFDC1, CDS2, RBM11, TASP1, TOMM34, PCSK1N, NLGN4Y, AP4S1, HERC1, MAPK3, GALK2, GNPTAB, WDR44, BRMS1L, POLR3F, ALPK3, ZKSCAN2, SPIRE2, CREB3L3, CBX4, DLGAP4, PHF20, MAP3K10, NCAN, NOP9, PDXK, PIM2, ANKRD54, TPX2, ST8SIA5, STRN4, CHP1, REXO1, MBTPS1, PBX4, PGBD4, BLTP3B, SYNE4, RNF152, SPATA7, BLOC1S3, RRAD, EPB41L3, GGNBP2, ACE, SHROOM2, EDN3, ATP8A2, GALR2, MED26, GOT2, TSLIG3B, ARL4D, TSPOAP1
Column: elife-70779-fig8-data2.xlsx-Raw_enrichment_results-Unnamed_1247
Caption: of the adjusted p-value of each term. See also Figure 8—source data 1 and **Figure 8—source data 2**  Enrichment results of the genes in the consensus module (colored ‘turquoise’)

Genes (178): NYNRIN, OTUD5, KCNB1, DBNDD1, NKRF, BOLA2, COX11, TM9SF4, LSM14B, TOX2, TMEM121B, ANKRD24, SLC35G6, MARK4, NRSN2, KLF16, SIN3B, CSTF1, ZNF14, THOC5, CCDC184, CA7, ADNP, UTP14A, ADISSP, RNF6, MAP1LC3A, DNAL4, FKRP, CES4A, SRP54, NRIP1, ZNF329, APOOL, ZNF493, GPRASP3, ZNF592, ZNF48, PPFIA3, MBD2, STAC2, TEDC1, DGCR6, DHRS11, KCTD17, ST13, PKMYT1, SOHLH2, TMEM143, ZFY, CCNE1, TCEAL1, LTBP4, PTPRM, MBOAT7, GAS7, SLC16A8, LONP2, DLGAP4, TRAF3, MACROD2, ZNF814, TCF25, TUBA8, KDM5D, APP, KCNH6, SLC24A3, ZNF382, HS3ST4, CCL3, DNAJC5, RAB37, ZNF628, TNFRSF11A, NTRK3, DTWD1, ATP2A3, KCNN1, RNF43, ZDHHC22, MRPL10, MEAK7, ZNF711, UBOX5, PDPK1, ARHGDIG, ZCCHC12, ZNF512B, RTF1, CACNA1H, FSIP1, TMUB2, ALOX15, ZNF91, BRCC3, CDH22, VSTM2L, HSDL1, COL6A1, EFNB3, KIRREL2, RIMBP2, SLC38A6, BAIAP3, MSL3, CHRNA3, VAC14, SLC7A6, NOP56, CLTCL1, CORO6, TM9SF2, TMEM38A, HDHD2, PIM2, KCNS1, CDH13, PNPO, PCDH19, ZFP64, TMLHE, CBX4, TXNDC11, MED31, ZNF430, GLT8D2, TBC1D16, HOMER2, DGCR2, SSTR1, TTC19, PPP1R9B, TTC8, HAPLN4, ZNF426, RBBP7, SYNDIG1L, GALR1, ZNF304, MPP3, PARPBP, ZNF132, MMP17, SPRED1, ESCO1, ADAD2, TMEM186, GDE1, PARP2, CHGB, LINGO1, GARIN5A, NDRG3, ZSWIM3, SULT4A1, SUPT16H, CSNK1G1, GPRASP2, FAM90A1, MLX, FSD1, CLIP3, TTC9B, SLC12A6, ZNF473, AIRE, ACTR6, SLC35F4, ZSCAN22, CTU2, RNF157, VAT1L, RASGRP1, PKNOX1, NEFH, ZNF549, SNN
Column: elife-70779-fig8-data2.xlsx-Raw_enrichment_results-Unnamed_1248
Caption: of the adjusted p-value of each term. See also Figure 8—source data 1 and **Figure 8—source data 2**  Enrichment results of the genes in the consensus module (colored ‘turquoise’)

Genes (175): TXNRD1, SYS1, LYLDT1, TMEM63C, NPAS1, RAB12, CLTCL1, RRAD, ZG16B, SP6, SEPTIN6, ZNF91, ARMH4, ALPK3, LENG9, PCSK2, SLC25A14, CHM, MOCS3, SPATC1L, DNMT3B, NPTXR, SGSH, M6PR, MTFMT, N4BP1, CTSA, ZC3H7B, ASPDH, AP1S2, POLR1G, TRIB3, CSTF2, BABAM1, ZNF287, SCO1, TXNDC11, PRMT7, C17orf100, TMLHE, BTBD1, NIPSNAP1, MMP17, BMP2, RASGRF1, TSLIG3B, CDC50B, ZNF681, SSTR3, ADAD2, BEX1, SS18L1, ZNF772, SYNGR4, U2AF1, CALB2, CFAP119, ZNF93, ZNF382, CCNA1, CCDC47, CYP24A1, STXBP6, FBXL20, WFDC1, RAB2B, USP10, IDH3A, SIN3B, NDRG3, CSNK1G2, PEX26, USP25, RAB9B, SLC17A7, TBC1D16, KCNC3, RAB40A, NUMBL, ZSCAN22, MAST3, CTIF, TM6SF2, MC1R, SLC66A2, SULT1A4, PNPLA5, CDC25B, ZC3H7A, ADAMTS5, GPRASP3, ATXN7L3, DET1, AMN, SLC9A5, SLC27A2, ZNF584, KLHL33, ANO4, HLF, INSM2, TTI1, KCND1, THOC5, PRR15L, FASTKD5, ZNF208, RAB27B, ZSCAN1, TDP1, IGF1, FSIP1, TP53RK, ZNF416, GGNBP2, LPCAT4, MTMR4, SEPTIN5, GLTPD2, GSG1L, CDH7, CLDN6, SYNE4, B4GALT5, POLR2A, HIPK4, RAI2, SHD, DOC2B, PRPSAP1, BAIAP2L2, DSN1, SPRY3, ZNF512B, RMC1, MRM1, THUMPD1, TDRD12, ITPKA, ULK1, DGCR6, CDK8, PGAP6, CCDC106, GPR176, GGT7, UNKL, MPP2, CDT1, RETREG3, NIPA2, ZNF562, SEC23A, DGCR2, STEEP1, FITM2, NECAB2, SAMD10, XYLT2, MPND, PMEPA1, UBE2I, LTBP2, ZNF324B, ZNF567, SLC6A4, NAA20, UBE2G1, FADS6, PMM2, CFAP410, PCCA, CDYL2, PTPRA, CHD3
Column: elife-70779-fig8-data2.xlsx-Raw_enrichment_results-Unnamed_1249
Caption: of the adjusted p-value of each term. See also Figure 8—source data 1 and **Figure 8—source data 2**  Enrichment results of the genes in the consensus module (colored ‘turquoise’)

Genes (172): RUNDC3A, DLG4, TUBA8, KCNAB3, RBFA, CLCN7, HRH3, UBE2O, TUBG1, SLC26A11, RASGRP1, NAP1L3, GJD2, ZIK1, FOSB, TUBGCP5, LRRC37A3, UNKL, SAMD10, PHLPP2, PNPO, KCNG1, ZNF549, DNAJA4, EIF2AK4, EGLN2, WDR7, PPM1E, GSS, ZNF324, DHRS11, RAB11FIP3, SPRY3, ELFN2, DOK6, PNPLA3, ZNF213, ARVCF, DDX3Y, CFAP61, ZFY, NOVA1, MESP1, STX1B, ULK1, ADPRM, SUMO3, KCTD2, LZTS3, ZSCAN18, ZNF584, NFE2L1, TEF, NF1, CENPN, FLYWCH1, ASPDH, TMEM184B, RIMS4, RBBP7, SLC25A15, MMD, CHODL, SLC38A8, EID3, LRRC36, FSD1, POLR3F, PCNT, EPS8L1, UPF3B, GPATCH1, DEF8, ACACA, LRRC4B, ZNF529, NIPSNAP1, CCDC144A, NTRK3, GABARAPL1, LBHD2, SPNS2, TIAM1, RALGAPA1, CLTCL1, NAPA, SULF2, MTCL1, TOX4, SMPD3, LDAF1, KANSL2, TCEAL1, NPIPB12, ZC3H7A, CES3, SYT16, EPN3, VAPB, NGB, RPAP1, SENP3, LIPG, ANKRD29, SPATA2, NNAT, PIP4P1, SPTBN4, ZNF132, NALCN, CBX6, RSL1D1, ZNF682, KIAA0513, ZNF335, GPR176, SEPTIN5, CBLN1, GABPB1, OCEL1, ABHD8, CAMTA2, ZNF567, UBXN6, TMX4, SCML2, USP7, VSTM2B, ZNF778, SCAF1, TM6SF1, CBFA2T3, WASF3, CBLN4, SLC32A1, ZNF829, UBOX5, CABP7, TRAPPC6B, AP5S1, TRMT2B, AREL1, PIK3R2, NKRF, GRIPAP1, NEUROD2, YJEFN3, ZNF675, PIGT, DACT1, GNPTAB, HDAC5, BTBD2, NECAB3, ANKRD34C, PSMC1, RPH3AL, TFE3, RRP1B, PUS1, HS6ST2, MEAK7, EPN1, KCNJ14, TCEA2, ZCCHC18, CSNK2A1, SBK1, PIN1, PDCD7, NT5DC3, SGSH
Column: elife-70779-fig8-data2.xlsx-Raw_enrichment_results-Unnamed_1250
Caption: of the adjusted p-value of each term. See also Figure 8—source data 1 and **Figure 8—source data 2**  Enrichment results of the genes in the consensus module (colored ‘turquoise’)

Genes (170): VSTM2L, NDN, MMP24, SLX9, GNAS, CDIN1, ZNF626, LTBP4, SHFL, MAPK8IP3, CILP, TUBG2, HEATR3, UBE2Z, SRXN1, TMED8, SEPTIN6, KREMEN2, EIF2AK4, BUB1B, MRM1, MPND, TMEM35A, PUS1, ZNF106, PLCB1, MBTPS1, GCAT, RTTN, OR1F1, ARMC7, YWHAB, ATP9A, MAZ, TADA2A, RAE1, TFE3, GALNT9, PSMD3, NAPB, ZNF324B, LRRC4B, ERVK3-1, KCNJ4, LIAT1, PRMT1, RAB3A, ZSCAN2, CACNG5, GSE1, FSIP1, REM2, ZNF416, ZNF219, CRYM, GID8, TTC39C, RSL1D1, NF2, CILP2, WDR88, ALOX15, KLK10, PARPBP, TMEM191B, FXR2, DDA1, ARMCX2, CLCN7, GPR12, RBM11, NHS, C19orf12, PDXK, TRIM37, RBBP9, UTY, BABAM1, NOPCHAP1, DMXL2, ENDOV, KBTBD6, ACYP1, LRRC37B, SLC26A11, CYP2A6, ARHGAP44, TMEM143, CALM1, PIGQ, ZNF668, CCNE1, ZNF821, AP3D1, MYO5B, ZNF132, COCH, NOG, PPP1R12C, CBX7, USP10, ZNF530, BCAS4, EIF5, GNB1L, NFE2L1, CRABP1, RNF128, ST8SIA3, FAM171A2, DET1, CCDC157, SEPTIN5, ZFP90, RNF113A, DESI1, GSPT1, TMED3, ZCCHC18, DDRGK1, CYGB, PABIR2, HUNK, ALOX12B, ACTR5, FAM133A, PLD6, SULT1A2, NCAM2, FGF14, ZNF829, CACNB3, YBX2, CACNA1G, ZNF585A, MTHFD1, B4GALT5, ZNF667, HSD11B2, RALBP1, IL17RA, PANK2, ZFP3, RTN2, CMIP, BRMS1L, TIPE1, DAAM1, ZNF382, EIF2S3B, HSP90B1, ZBTB45, FASTKD5, CCDC120, CYTH2, MAP1LC3A, SAMM50, OPRL1, CDKL5, SLC12A5, C2CD4C, HROB, WFDC2, ZNF778, ZNF726, MESP2, FBXO33, TANGO2, CPNE7, HAPSTR1
Column: elife-70779-fig8-data2.xlsx-Raw_enrichment_results-Unnamed_1251
Caption: of the adjusted p-value of each term. See also Figure 8—source data 1 and **Figure 8—source data 2**  Enrichment results of the genes in the consensus module (colored ‘turquoise’)

Genes (176): ZNF134, NT5DC3, SHBG, ACACA, ADARB1, C12orf75, LZTS3, PARVB, ARVCF, NRIP1, VSTM2B, JOSD1, JMJD6, CCDC157, TEX30, CCR10, UTY, PRH1, GPR176, PDZD9, ZNF66, SYT5, CCDC188, NEDD4L, LOC102724200, WDR45, SAMD15, BEX5, SSTR1, LYSMD2, ZNF875, ALOXE3, BCAS4, RTL8C, ENDOV, SYP, CABYR, SUPT16H, DUSP14, RTL9, PPP1R16B, ACOT8, SPHK2, UBE2Z, LINGO3, CCNE1, CYP2A7, SNURF, CDH22, CBLN2, CDH3, SULT1A1, ADNP, DGKE, ZNF263, NUMBL, RHBDL3, RS1, FBXO31, GSE1, ZNF324B, DDX3Y, PCDH19, ZNF585A, TRPM2, SHISA9, ZNF14, GRIN2A, ATP6V0D1, DISP2, MEIOC, CA10, TMEM255A, GLTPD2, MEIS2, ADAMTS5, ESRRB, VAPA, KIAA0513, POLE, SYNGR4, FLCN, ZCCHC3, ZNF584, BUB1B, LRRC57, UQCC1, MBD1, DBNDD1, DGCR6, GTPBP3, ZNF567, RPGRIP1L, TRMT61A, TMSB4Y, SYT3, PSMD7, SREBF2, RND1, DNAAF9, APMAP, ELAC2, EDN3, CDH13, TSHZ3, RNF215, KBTBD7, LRFN5, TOMM34, MESP1, CPT1C, TINCR, TBC1D8B, SPATA2L, OPA3, NUP88, GLT8D2, FAHD1, MMP24, PRRT2, HSDL1, SHC2, BICDL2, GDPGP1, NPTX1, ZIK1, GALR3, MINAR1, TMEM121B, GALNT9, DOK5, RAI2, TTI1, RADX, ZNF74, ZNF592, PHOSPHO1, RBM23, USP12, FAM110A, PAK5, JPT1, RNF24, DDA1, ZNF649, ASB16, ZFP28, SEC23B, TNK1, PRSS8, MGAT3, CHRNA5, VPS53, SEC23A, GSPT1, ANGPTL6, TTC7B, PDE4C, UBXN6, MIS18A, RAB40C, CACNG4, TIMM8A, GPI, KCNQ2, HACD3, RAB22A, CPNE7, JKAMP, RTL10, MAPK8IP3, ZNF324, STRN3, ZBTB25, MSL1, GDPD1
Column: elife-70779-fig8-data2.xlsx-Raw_enrichment_results-Unnamed_1252
Caption: of the adjusted p-value of each term. See also Figure 8—source data 1 and **Figure 8—source data 2**  Enrichment results of the genes in the consensus module (colored ‘turquoise’)

Genes (173): SACK1D, LOC102724594, TMSB4Y, TUBA8, HSP90B1, ARNT2, MFSD11, EFNB2, RPTOR, RASL11A, KNSTRN, MADCAM1, GSE1, UNC13A, EGLN2, AKAP1, LSM14B, SPAG4, SHANK1, ZNF132, TMOD2, PPP6R1, USP25, BAIAP2, POLE, RAB2B, C16orf95, AKAP5, AP2A1, C17orf75, C1GALT1C1, NETO1, CSTF2, TVP23A, RHBDL1, GTPBP3, JPH3, ZNF569, PDHA1, NRSN2, MAP2K1, MED9, PRSS36, VAMP2, DGCR2, KLHL22, ZNF774, PCBP3, QPCTL, SULF2, VWA8, ZNF521, UQCC1, GEMIN4, MESP2, TMPRSS9, CNTNAP1, WDR7, EFNB3, GABRB3, RNF152, FKBP11, GGA3, ZNF551, ARMCX1, ZNF829, ADRA1D, PHOSPHO1, ZNRF1, PAK3, PGAM5, CBLN4, GPR179, EEF1A2, DBP, ANKRD54, PIGT, SSBP4, RTN4R, ZBTB45, TANGO6, HAUS2, NUAK1, SUMO3, PRR4, SEC14L4, ZNF570, DOC2B, FRMPD3, ADAM11, PRPS1, TXNRD1, MEIOB, COX11, ZNF213, TRAPPC6B, CTCF, ATRN, ZSWIM3, RAPGEFL1, SEC23A, FTO, RTN1, URB1, ANKRD27, SMIM10L2A, RNF128, TSHZ3, TADA2A, CHRNA3, TMSB15A, ENTPD6, MOCS3, MIEF1, ANKEF1, NLGN2, BOLA2, ZNF470, DDRGK1, ZNF682, GRIN2D, FANCA, SLC32A1, AHSA1, TNFRSF13C, ADAD2, ICAM5, YPEL2, TMUB2, MAGIX, EIF2AK4, TANGO2, FAHD1, SCML2, RPAIN, NPTXR, IRF2BPL, RTL6, ZNF324, SAFB, PSMD12, ZNF530, NAPG, MDGA2, EEF2K, ALPK3, HEMK2, BAG5, SNPH, TIGD7, SHISA9, ZNF430, CACNA1F, COX10, VAPB, RPS6KA5, NXPH3, C19orf12, PRMT5, TIPE1, ZNF181, NECAB2, C17orf107, MRTFB, CFAP61, ATP1A3, ZNF615, RNF215, SPRED1, ADNP, AP4S1, CDIPT, DISP2
Column: elife-70779-fig8-data2.xlsx-Raw_enrichment_results-Unnamed_1253
Caption: of the adjusted p-value of each term. See also Figure 8—source data 1 and **Figure 8—source data 2**  Enrichment results of the genes in the consensus module (colored ‘turquoise’)

Genes (173): GRB2, FBXO31, OR2C1, FSCN2, CDH24, SPTB, CLTCL1, DGKH, PRNP, CES5A, C16orf95, SULT1A4, ACTR5, STARD5, ZNF570, SEC14L4, NLGN4Y, FLT3, TK1, PPP1R13B, ZNF74, PI4KA, CLEC16A, ZNF493, CACNA1I, CCNE1, SPATA7, BECN1, SIX4, CYTH2, SEZ6L2, KLK5, GNAL, PARN, ZNF30, MTMR4, CRK, RWDD2B, CDC6, SS18L1, ZNF154, AKAP6, TRIM72, TINCR, SNAP25, SPOP, TRIB3, UNC13A, GABRA5, CHODL, EFTUD2, UNC45A, MEIOB, GLT8D2, PPP1R3F, GDPGP1, CLTC, ZNF134, FKBP1A, ELL, B9D2, EIF1AX, ARMCX1, POLR3B, PITPNM3, CCDC188, SMIM17, SYNGR3, SPIRE2, DIRAS1, TOM1L2, HLF, CBX6, KNSTRN, SOCS7, HAS3, PYGB, TAF4B, CIPC, GPR68, SLC38A8, GRIK5, DNAAF9, ZFP64, TMEM62, GPATCH1, SLC9A6, ADISSP, RBM12, PRPS1, GRIA3, NEDD4L, ARMCX5, HCN2, MOCS3, TRAPPC6B, OSBP2, CDKL5, PPP2R1A, ZFP1, MRTFB, CAMTA2, ZNF585A, KCNAB3, PSMD11, ZNF407, ARSG, TOX4, ZWILCH, MANSC1, BUB1B, TSLIG3B, WFDC2, NXPH3, ZNF324B, WDR24, FDX2, ZNF335, HS3ST3B1, PFAS, FBXO33, RTL9, RASGRF1, NRSN2, TMEM191B, SPAG4, GNAS, PPP1R16B, NALF1, KLHDC4, BAIAP2, KCNB1, RTN4R, ZNF626, TMSB15A, RUNDC3A, STMN3, EIF3L, SYP, FUT1, CDR2, ATF5, NTRK3, ADARB1, BAHD1, ANKLE2, NUP50, TRPC5, RPH3AL, TOP1, GPR179, DNAAF2, ARF3, MYPOP, WFDC1, CARMIL2, SYNJ1, LEO1, SEPTIN3, MAP1S, INSM1, ZNF540, LONP1, TNFRSF11A, EID3, NCAM2, SLC35G6, OR1F1, AURKA, ANKRD27, FTCD, BRSK1, ZCCHC3
Column: elife-70779-fig8-data2.xlsx-Raw_enrichment_results-Unnamed_1254
Caption: of the adjusted p-value of each term. See also Figure 8—source data 1 and **Figure 8—source data 2**  Enrichment results of the genes in the consensus module (colored ‘turquoise’)

Genes (172): ZNF174, NAPB, KIAA0753, SACK1D, JPH3, MEAK7, SLC38A6, ATP1A3, CCDC88C, NCAM2, TDRD12, GABRG3, LRP3, CDC25B, MEX3B, DNAJC5, AKAP11, SYNGR3, PTGR3, ZNF208, HAP1, TRPC5, PTGIS, CHMP1B, SRP54, ZNF473, ZDHHC22, TTC19, SERPIND1, PEG3, PYDC1, MC4R, REX1BD, SLC16A8, ZNF528, DRG2, CBX7, CTU2, FXYD7, NPIPB12, CCDC32, COL6A1, TXNRD1, SIRAL2, FAM117A, KCNG1, ZNF774, RTN4R, BEX1, TULP2, TTC8, TRIB3, PCNT, ZNF671, SLC7A8, FBXL16, LIG4, RPS6KA3, LMTK3, ZNF324, EVPL, GPX2, LRFN5, DOK5, PRC1, GNAO1, MESP1, CHTF8, RBM12, MPHOSPH8, CDH22, POLRMT, TSHZ3, INPP5J, HTR2C, DISP2, ZNF66, KCTD1, KLHDC2, BORCS5, ALOX12B, PPM1E, ZNF574, MTUS2, XIAP, APP, ZSCAN29, ZNF540, CTSA, PVALEF, EPOP, POLR2A, NMT1, TSC22D3, FHL1, CCT8, CDK5R1, CSNK2A1, PPP1R3F, NPIPA2, RBM23, ZFP3, RASGRP1, SIRPB1, PHF20, ARMCX3, USP27X, ADSL, SLC23A2, KCNN1, TCF20, LIAT1, TPTE2, EDN3, KDM5D, MAPK6, IL11, SAFB, SCARF2, UBFD1, SIPA1L3, MBTPS1, PTGES3L, RMI2, TMX3, PTRH2, SEPTIN5, RS1, PIK3R2, NTHL1, DNAJC28, CSTF1, COG1, PARN, PGS1, ZNF875, KCTD13, GPRASP1, TIGD7, SPOP, KLK7, NOPCHAP1, BAHD1, PARD6A, RIC8B, TMED3, ISM1, THOP1, SLC43A2, NANP, ADAT1, MAP1S, FAM171A2, ZNF551, DGCR6, WNT10B, HRH3, PTPRT, FBXO33, ATRN, ARHGDIA, MLLT1, NOVA2, FBXO31, MMD, CDKN2D, RANGRF, SLC35E4, TDRD9, TCF25, LCTL, SOCS7
Column: elife-70779-fig8-data2.xlsx-Raw_enrichment_results-Unnamed_1255
Caption: of the adjusted p-value of each term. See also Figure 8—source data 1 and **Figure 8—source data 2**  Enrichment results of the genes in the consensus module (colored ‘turquoise’)

Genes (170): LOC122526780, DOC2A, KLK10, HSDL1, HEXIM1, KLHL22, B4GALT5, HSD11B1L, EPOP, INSL3, MPPE1, RAB3A, TP53RK, EIF4ENIF1, RAE1, CDH2, MC1R, BCL2L10, THAP11, UBE2S, ZNF569, PPP5C, JPH3, UNC45A, PSPN, ZNF430, ACLY, IL17RA, SYNDIG1, DPF1, FSIP1, ATP9A, PPP1R3E, NDEL1, PSPC1, MAZ, CREBL2, EID3, TRIP11, NTHL1, SRXN1, SIRPA, GART, ZNF587B, DMKN, SRSF6, VN1R1, ENOX1, RAB15, KCNC3, OSBP2, CPEB1, SENP3, MESP2, RAB37, MEIOC, ACSL4, KNSTRN, DOK6, MPHOSPH8, ZSCAN1, PKD1, CBLN4, KCNQ2, ZNF74, TUBGCP4, AMFR, VAT1L, ZNF512B, MAGED1, ADAMTS5, TIMP2, RUNDC1, IRS2, ZNF91, ZNF597, ZNF574, VCPKMT, ADISSP, CHGB, CENPV, AAGAB, ZNF845, BAIAP2L2, MAST3, RILP, RRP7A, GNG13, KLHDC4, TMEM59L, CDC50B, ALOXE3, ZNF843, DCAF12L2, TMEM185A, AP5S1, MCTS2, VPS53, ITGA3, EPB41L1, LRFN5, PITPNM3, OR2C1, NOG, ABTB3, ASIC2, GPRASP2, INSM2, RNF152, CSNK2A1, ALKBH5, UTP4, SNAP29, FAM117A, RPUSD2, ARVCF, FAM110A, CERK, HTR2C, CARM1, ZNF335, TCEAL1, ENTREP2, MDGA2, GRIK1, DCTN5, SNN, C12orf75, ARMCX2, TOP1, CA4, NOMO1, ANKRD27, LSM14B, TRIM37, ZBTB45, KLHL13, USP10, SYNGR1, DHDH, CLCN5, GPATCH1, MAFG, CCDC32, PHF20, GFOD2, ASPG, MINAR1, PALM, CDT1, FSCN2, PIP4K2B, PDHA1, SLC7A1, GPI, FTCD, ZNF556, TDP1, VPS33B, SMARCA1, DDN, GALR2, CLTCL1, FUT1, GALR1, DEDD2, NGB, CNKSR2, TASP1, SLC25A17
Column: elife-70779-fig8-data2.xlsx-Raw_enrichment_results-Unnamed_1256
Caption: of the adjusted p-value of each term. See also Figure 8—source data 1 and **Figure 8—source data 2**  Enrichment results of the genes in the consensus module (colored ‘turquoise’)

Genes (168): PDXDC1, APMAP, ZNF675, PRRG3, TBC1D22A, HES7, ST13, RAB9B, RAD51, SERP2, KCNB1, PKD1, KCNN1, YIPF2, HEXIM2, CDH7, SH3KBP1, GARIN5A, PCNT, GPHN, VAPB, SS18L1, CBFA2T3, KAT7, P2RX6, RPUSD2, SAMD10, NUAK1, TRMT6, RHEBL1, AURKA, SMG8, TLCD3B, LASP1, PI4KA, SRXN1, APPBP2, TP53BP1, AP5S1, GPR173, B4GALT6, ZFP64, KIAA0753, STK35, LHB, BAHD1, CDYL2, NSMCE3, WDR88, SCARF2, DLGAP4, IFT38, KLHL26, PSPC1, TMEM132E, GPR19, GNB5, GEMIN4, SMARCA1, EDC4, TXNDC11, PISD, C15orf61, ARHGEF7, TMED8, ADAD2, GPRASP3, RAB3A, MTHFD1, TUBB3, THAP11, ZNF385C, LGMN, SPATA2, ZNF416, NIP7, TMEM121B, KIAA0513, INPP5J, ZNF814, NUDT21, ZNF526, SCRT2, ZNF174, ARMC7, CACNA1H, UBL3, IGLON5, L3MBTL1, MISP, CDT1, SLC22A17, FGF9, SIPA1L3, PRDM4, ZSCAN18, TULP2, DNAAF2, SLC41A2, MED31, CANT1, ZNF570, PNMA8C, KLHDC4, ADAM11, CCT8, TMEM179, RTL9, AKAP1, RCCD1, ARNT2, FANCM, DEDD2, NDUFAF5, ZNF714, RAB26, PSMC1, MIEF2, KCNG2, PANK2, ARHGDIA, GDPGP1, PPP1R9B, ZNF287, RTTN, MGAT3, DSN1, ZNF57, AFG3L2, PACSIN2, TPX2, GPR176, AP3B2, OCRL, CDKL1, RPA1, RALGAPA1, TDRD12, PDE4C, PRKCG, PROSER3, ZNF628, PRRT2, TMEM74B, LONP1, PDCD2L, SLC12A5, ZCCHC3, SLC5A3, MYADML2, NUDT10, SEPTIN5, EEF1A2, MYH10, PTPRT, TMEM184B, SLC25A41, VAT1, SLC5A2, TANGO2, WDR44, TIAM1, CHP2, SV2B, SPINT2, UBE2O, KLHL34, FXR2
Column: elife-70779-fig8-data2.xlsx-Raw_enrichment_results-Unnamed_1257
Caption: of the adjusted p-value of each term. See also Figure 8—source data 1 and **Figure 8—source data 2**  Enrichment results of the genes in the consensus module (colored ‘turquoise’)

Genes (170): ARVCF, PRC1, UBE2I, RAB26, LRP3, ZNF597, MAP2K5, KLHDC2, MAPK3, CBX8, MIEF1, CDKN1B, XYLT2, ZNF830, HAS1, ERICH6B, ZCCHC18, TIMM29, PTGIS, RRN3, IL17RA, PANK2, CCDC106, KLHL22, JPT1, ZCCHC12, GLOD4, MAP1A, RAD51, KCNH4, AP1G2, FKBP1A, NETO1, ITGA3, ZIK1, TMX3, ZC3H7A, HRH3, TERF2, TMX4, UTP14A, ZNF544, PRKCB, TEX29, FAM110A, GRIK1, PRR14L, PNMA8A, EIF2S1, RNF24, RANGAP1, CYP24A1, GGN, VAMP2, ARL4D, TUBA1B, SKA3, RTN4R, CALM1, PAK3, CRTC1, ZSCAN1, TSPYL2, SLC25A23, EFNB3, RAB9B, ENTPD6, C17orf100, EFTUD2, SNAP29, WFDC1, TTLL12, KCNJ4, DEPDC5, ST8SIA2, CCDC32, PEX26, XPNPEP2, HOMER2, OGFOD1, ZNF77, YPEL2, CBFA2T3, SEH1L, SACS, DHDH, ZNF774, NOP56, CCDC144A, PLPPR3, XKR7, NNAT, TCEA2, TRIB3, BMERB1, PIK3R2, KATNAL1, ZNF181, CEP170B, GAS7, DPF1, SAMD15, PSPN, CENPN, REX1BD, MYO5A, RAE1, KIRREL2, CASKIN1, DDX28, CHAF1B, TOX2, ZNF778, PLXDC1, EDC4, SRSF6, FAAP24, TSPOAP1, NOTUM, MDGA2, MAP7D2, BCAS3, GCHFR, CYGB, CDH22, SYT3, LENG9, BRMS1L, ZNF208, LIN7B, LOC122526780, ZNF681, GAREM1, GABRQ, ZNF526, DNAJC5, HUNK, EIF2AK4, SLC66A2, MACROD2, POLR3B, CTU2, CHGA, SRC, SCRT2, GNAS, ZBTB25, NLRC3, TMEM191C, MBTPS2, ADNP, ATL1, CDIPT, RTN4RL1, TAFA5, SACK1G, FMNL1, ZNF793, WSCD2, SSBP4, FAM156A, BEX5, NOPCHAP1, CHRNA7, DEF8, GSE1, KRABD5, CEMIP, GSK3A, MAFG
Column: elife-70779-fig8-data2.xlsx-Raw_enrichment_results-Unnamed_1258
Caption: of the adjusted p-value of each term. See also Figure 8—source data 1 and **Figure 8—source data 2**  Enrichment results of the genes in the consensus module (colored ‘turquoise’)

Genes (171): SLX4, GSK3A, EPN3, NKRF, PFAS, MXRA7, ADRA1D, RBFA, AHNAK2, ATP2B3, CIC, FXYD7, C19orf73, NPIPA5, GPI, GID8, MOAP1, SCG5, SLC7A4, VSTM2L, MOV10L1, ZNF778, ARPP19, ZNF726, ZNF649, CPAP, CRB3, DUSP3, ZNF48, ARHGAP36, ZCCHC18, RNF24, PTCHD1, IL13RA2, MPPED1, LIG3, PYGB, ZNF530, RIC8B, SUGP2, PNMA8B, PGRMC1, SIM2, NUAK1, AHSA1, MYADML2, JPH4, NPTXR, P2RX6, C16orf95, FGF9, TLK2, TCEA2, SPRED3, L3MBTL1, TP53RK, ZNF324B, ARMCX5, VCPKMT, ABCC1, MIS18A, CDT1, FAM234B, NUP93, PMEPA1, MEAK7, ZSCAN18, TLNRD1, SLC25A14, UNC45A, DHX40, SIAH3, FAM174B, GGA3, YWHAH, B9D1, PPIP5K1, RSPO4, RAB3A, LARGE1, YPEL1, CMIP, SEZ6L2, EIF1AX, SART3, SERPIND1, KCNG1, NIN, TUBA8, AZU1, ZNF582, SEC23A, RNMT, DOK5, ZNF540, NLRP2, YBX2, HTR2C, NOB1, DOK6, TTI1, BTBD1, SKOR1, TTC7B, CBX4, LHB, GSPT1, DDX28, TMEM229B, GPATCH1, SCARF2, RTN4R, SRXN1, PCSK2, DNAAF2, PRPH, CRTC1, PDYN, SPINT2, AVP, ZNF91, BCAS4, DPH1, TOX2, ZNF267, KIF3B, SCO1, SPC24, BAIAP3, CACNG3, ACBD4, MAP3K14, SLC25A41, UBE2L5, KLK5, CASKIN1, MED31, RBM11, CPNE7, PLCB1, RADX, GDAP1L1, BUB1B, CACNA1I, PTGR3, IQSEC2, AKAP5, ALKBH6, RAC3, SOX1, PLD6, ASXL3, PDK2, TIAM1, TLE6, TMEM74B, ESRP2, MLX, RHOV, TEF, CACNB1, PEX26, RPUSD2, CHD3, ELL, GCHFR, EDN3, MTMR4, MRM3, SV2B, MLST8
Column: elife-70779-fig8-data2.xlsx-Raw_enrichment_results-Unnamed_1259
Caption: of the adjusted p-value of each term. See also Figure 8—source data 1 and **Figure 8—source data 2**  Enrichment results of the genes in the consensus module (colored ‘turquoise’)

Genes (170): KLHL22, HLCS, RAD51, NEURL4, TMEM59L, ZNF675, ESCO1, P2RX6, DNMT3B, RAB22A, RNF112, CPNE7, LRRC28, LRP3, ZNF610, R3HDM4, WDR44, CBLN4, PPFIA3, RDH13, MAPK1, TLE5, SLC7A4, SPATS2, ADNP2, TRAPPC6B, NKRF, POLR3B, ATP9A, CARMIL3, SLC32A1, SAMD14, ESRP2, DGCR6, F7, CHRNA4, TIMM22, SEPTIN6, CORO2B, RFPL2, CORO1C, SNPH, KCNG2, CDKL1, GGN, NOMO3, DESI1, USP10, MPP3, VPS18, GINS1, GSG1, ADCY9, ZNF778, SULF2, ST13, ZNF134, SPTB, STK35, TMEM191B, ARMC6, BMERB1, ADNP, RADX, SYNJ1, FASTKD5, ARL2BP, C17orf100, CIC, STAC2, CLIP3, ADPRM, TRAP1, RASD2, PDCD2L, DNASE1L1, SGCG, TP53TG3D, JMJD6, ZNF667, GPRASP1, UBR7, ST8SIA2, WNK3, SUCLA2, PANX2, SHISA9, ALKBH1, CRHR1, GRB2, PLA2G15, CDH13, KCTD13, DISP2, CLTC, ABTB3, TM6SF1, MAPRE2, MIS18A, FGD1, ZNF74, CNKSR2, DMKN, CHRM5, KLK7, HNRNPL, CKMT1B, DBNDD1, SLC25A23, RAB3D, ADRA1D, CACNA1G, RTTN, HSPH1, GDAP1L1, LIN7B, RANGRF, TUBB4A, MYZAP, AARS1, KLHDC2, TMEM191C, SULT4A1, STK26, TCP10L, ZNF324, SCRT2, RHOV, CYB561, ZNF689, CBX6, SPATA2L, RPS6KA5, ARG2, HEXIM1, OPRL1, LSM14B, NOTUM, PPM1E, RCCD1, PGP, TMEM74B, IL13RA2, ATP8A2, ABHD12B, UNKL, SGSM2, JPH3, RAD51D, USP25, EIF2S3, KDM8, ELL, TOX2, RNF128, FLCN, PLCB4, JAG2, STARD5, DUS1L, RETREG3, TMEM145, TTPAL, KCNAB3, PRNP, ERVK3-1, BFSP1, C19orf12, TBC1D16, CALM3
Column: elife-70779-fig8-data2.xlsx-Raw_enrichment_results-Unnamed_1260
Caption: of the adjusted p-value of each term. See also Figure 8—source data 1 and **Figure 8—source data 2**  Enrichment results of the genes in the consensus module (colored ‘turquoise’)

Paper: PMC9005191 (part 107 of 167)
